Source: Rummagene, which extracts columns of genes from supplementary tables. Genes are given as human symbols even where the study used another organism, and not in the table's order.

Genes (37): PML, SPI1, RELA, NFATC1, BCL3, YY1, NFYB, USF2, ZEB1, POU2F2, IKZF1, TCF3, BATF, USF1, MEF2A, MTA3, TCF12, EGR1, ATF2, IRF4, FOXM1, MXI1, NFIC, EBF1, SP1, SIN3A, ELF1, ZNF143, EZH2, PAX5, MAX, REST, BHLHE40, SRF, PBX3, RUNX3, BCL11A
Column: 12915_2019_679_MOESM2_ESM.xls-Table_S1_Number_of_Motifs-TF; 12915_2019_679_MOESM2_ESM.xls-Table_S2_Accuracy_Values-TF; 12915_2019_679_MOESM2_ESM.xls-Table_S4_Delta-MOP-TF; 12915_2019_679_MOESM2_ESM.xls-Table_S5_Delta-gkmSVM-TF; 12915_2019_679_MOESM2_ESM.xls-Table_S6_full_results-TF
Caption: based on the availability of ChIP-seq data for a well-studied lymphoblastoid cell line (LCL), GM1**2**  The file includes seven supplementary tables. All supplementary tables are included as sheets in this Excel file. Legends for these tables are provided here. (1) Table S1. The number of motifs for each TF. (2) Table S2. Accuracy values (correlation coefficient) of binding strength predictions for each TF. (3) Table S3. The AUROCs and AUPRCs of TFs in the ASB enrichment using four different TF binding predictors. (4) Table S4. TFs discovered regulating drug response using Delta-MOP alone to predict binding-change SNPs. (5) Table S5. TFs discovered regulating drug response using Delta-gkm-SVM alone to predict binding-change SNPs. (6) Table S6. The results of drug associated enrichment tests for all 888 TF-drug pairs. (7) Table S7. Mediator genes in ELF1-doxorubicin Analysis. SNPs in the intersection of TF-drug hypergeometric tests are: (1) eQTLs associated to drug response genes; (2) “binding-change SNPs” of the TF. DRGs associated with those SNPs are potentially mediators regulated by the TF. Here we list all mediator genes in ELF1-Docorubicin analysis. (XLS 149 kb)

Genes (16): USF1, EBF1, PBX3, BCL3, TCF12, BHLHE40, BCL11A, POU2F2, EGR1, RUNX3, ELF1, BATF, PAX5, REST, YY1, IRF4
Column: 12915_2019_679_MOESM2_ESM.xls-Table_S3_AUROCs_and_AUPRCs-TF

Genes (36): EIF4A3, SENP3, QRSL1, BAK1, ATM, KRI1, REXO4, ALAD, ATP6V0D1, NABP2, COMMD9, TRIM35, TRMO, ANKRD52, TBCK, PPM1M, SPRYD4, NT5C, NDUFA3, ROM1, TMEM86B, NEURL4, PUS1, FERMT3, ELOVL1, IPO13, LPCAT4, B4GALT2, ATF5, HSD17B11, ECH1, DCAF13, TFIP11, URI1, SLC4A2, B3GAT3
Column: 12915_2019_679_MOESM2_ESM.xls-Table_S7_DRGs_in_ELF1-DOX-Ensembl

Genes (34): TBCK, NT5C, SPRYD4, SENP3, NABP2, SLC4A2, TMEM86B, EIF4A3, QRSL1, ATM, PUS1, NDUFA3, REXO4, KRI1, BAK1, B4GALT2, URI1, TRMO, ROM1, TFIP11, COMMD9, ECH1, B3GAT3, HSD17B11, ANKRD52, NEURL4, LPCAT4, DCAF13, FERMT3, ATP6V0D1, TRIM35, IPO13, PPM1M, ALAD
Column: 12915_2019_679_MOESM2_ESM.xls-Table_S7_DRGs_in_ELF1-DOX-Gene_Name

Paper: PMC6664756
